Paper: PMC3892800
Gene lists read by software from the paper's tables and supplementary files (Rummagene). Names were converted to human gene symbols, whatever the organism studied; row order is not kept.

Column: cam40002-0687.pdf-2-Abbreviation
Genes (46): AEN AP5M1 ARHGEF7 ATF3 ATG7 BCL2L11 BNIPL BTG2 BUB1 CDKN1A CDKN2AIP CUL1 DDB2 FANCD2 FAS FHL2 GADD45A LATS2 MAP3K9 MDM2 MPHOSPH6 MXD1 NEU1 PHLDA3 POLH PPP1R15A PPP4R3B PSMD6 QKI RASSF1 SAV1 SESN1 SKIL STK17B TCF25 TERF2 TNFAIP3 TNFRSF10A TNFRSF10B TNFRSF12A TP53INP1 UBA6 WDFY3 WWP2 XRN1 ZMAT3

Column: cam40002-0687.pdf-3-Abbreviation
Genes (23): AHCYL1 AP1S3 BRAF FBXW7 FKBP15 FLCN FNIP1 G2E3 NDUFA10 NUP160 PHLDA3 PPP4R3B PRKAB2 PTEN RNF19B SLC12A6 SLC16A6 SLC30A1 SLC41A2 SLC6A6 SLC6A8 SOCS4 ZNF460
